Paper: PMC11097163
Gene lists read by software from the paper's tables and supplementary files (Rummagene). Names were converted to human gene symbols, whatever the organism studied; row order is not kept.

Column: ao4c02116_si_001.pdf-4-CYP_isoform
Genes (8): CYP1A2, CYP2B6, CYP2C19, CYP2C8, CYP2C9, CYP2D6, CYP2E1, CYP3A4
